Paper: PMC7898721 (part 1 of 4)
Source: Rummagene, which extracts columns of genes from supplementary tables. Genes are given as human symbols even where the study used another organism, and not in the table's order.

Column: STEM-39-156-s014.xlsx-SupplementaryTable_2-gene
Caption: the FF‐EpCAM+ cell cluster included a substantial number of SFTPC+ cells (Figure S4A,C and **Table S2**)  Supplementary Table 2 The DEGs in each cluster of hiPSC‐derived EpCAM + cells in FD‐AOs and FF‐AOs. In the DEG analysis “pct. 1” is the proportion of cells that express the corresponding gene in the target cluster, as labeled in the “cluster” column. “pct.2” is the proportion of cells that express the gene in the other clusters  Click here for additional data file
Genes (2363): AASDHPPT, AASS, ABCA5, ABCA8, ABCC3, ABCC4, ABCD3, ABHD16A, ABLIM1, ABT1, ACAA2, ACACA, ACAT2, ACBD3, ACKR3, ACLY, ACO2, ACOT7, ACOX2, ACSL1, ACSL4, ACSL5, ACTA1, ACTB, ACTG1, ACTL6A, ACTR10, ACTR1A, ADAMTS1, ADGRF5, ADGRG1, ADI1, ADIPOR1, ADK, ADM, AFDN, AFF3, AFF4, AFP, AFTPH, AGA, AGER, AGPAT2, AGR2, AGR3, AGTPBP1, AHCYL1, AHR, AHSA1, AIP, AJUBA, AKAP13, AKAP9, AKR1A1, AKR1B1, AKR1C1, AKR1C2, AKR1C3, AKR1C4, AKTIP, ALCAM, ALDH1A1, ALDH9A1, ALDOA, ALG8, AMACR, AMBP, AMD1, AMN1, AMOTL2, AMPH, AMT, ANAPC13, ANAPC16, ANGPT2, ANK2, ANKHD1, ANKHD1-EIF4EBP3, ANKRD1, ANKRD13A, ANKRD50, ANLN, ANOS1, ANP32E, ANXA1, ANXA10, ANXA11, ANXA2, ANXA3, ANXA4, ANXA5, ANXA7, AOPEP, AP2M1, AP3D1, APC, APCDD1, APLP1, APLP2, APOA1, APOA2, APOBEC3B, APOC1, APOE, APOO, AQP4, ARCN1, AREG, ARF4, ARFGEF2, ARFGEF3, ARGLU1, ARHGAP11A, ARHGAP18, ARHGDIB, ARHGEF12, ARHGEF26, ARHGEF7, ARIH1, ARL2, ARL4C, ARL5B, ARL6IP1, ARLN, ARPC1B, ARPC2, ARPC3, ARPC5, ARRDC3, ARRDC4, ASAH1, ASB9, ASCC3, ASCL1, ASF1B, ASNS, ASPH, ASPM, ASXL1, ATAD1, ATAD2, ATAD5, ATF3, ATF4, ATF7IP, ATG10, ATG4A, ATG4B, ATIC, ATL1, ATMIN, ATOX1, ATP11A, ATP1A1, ATP1B1, ATP1B3, ATP2A2, ATP2A3, ATP2B1, ATP2B4, ATP5F1A, ATP5F1B, ATP5F1C, ATP5F1E, ATP5IF1, ATP5MC2, ATP5MC3, ATP5MG, ATP5PB, ATP5PO, ATP6V0A1, ATP6V0B, ATP6V0D1, ATP6V0E1, ATP6V0E2, ATP6V1A, ATP6V1B2, ATP6V1D, ATP6V1E1, ATP6V1G1, ATP8A1, ATRAID, ATRX, ATXN1, ATXN7L3B, AUP1, AURKA, AURKB, AVPI1, AZIN1, B2M, B3GNT5, BAALC, BAAT, BACH1, BAG3, BAG5, BARD1, BAZ2B, BCAS4, BCAT1, BCL6, BEX1, BEX2, BEX3, BEX4, BICC1, BIK, BIRC5, BIRC6, BLCAP, BLM, BLTP1, BLVRB, BMP2, BNIP3, BNIP3L, BOLA2B, BORA, BPNT1, BPTF, BRCA2, BRCC3, BRD8, BRIP1, BRIX1, BRK1, BSCL2, BSG, BSPRY, BTAF1, BTBD17, BTBD9, BTF3L4, BTG2, BTG3, BUB1, BUB1B, BUB3, BZW1, C12orf75, C18orf32, C1QBP, C1QL1, C1orf116, C1orf122, C3, C4BPA, C5, C8orf76, C9orf78, CA2, CA8, CAAP1, CABYR, CACHD1, CACNA2D1, CACYBP, CADM1, CADPS2, CALCA, CALCB, CALM1, CALM2, CALM3, CALR, CALU, CAMK1D, CAMK2N1, CAP1, CAPN2, CAPN6, CAPZB, CASP3, CAST, CAV1, CAV2, CAVIN2, CBFA2T2, CBX3, CBX4, CBX5, CCDC112, CCDC148, CCDC150, CCDC152, CCDC159, CCDC18, CCDC186, CCDC198, CCDC28B, CCDC50, CCDC59, CCDC90B, CCKBR, CCN1, CCNA2, CCNB1, CCNB2, CCND1, CCND3, CCNDBP1, CCNE2, CCNG1, CCNI, CCNL1, CCPG1, CCSER2, CCT3, CCT4, CCT5, CCT6A, CCT7, CCT8, CCZ1, CCZ1B, CD200, CD24, CD2AP, CD302, CD44, CD46, CD47, CD55, CD59, CD63, CD9, CD99, CD99L2, CDC20, CDC25C, CDC26, CDC34, CDC42, CDC42EP3, CDC42SE1, CDC45, CDC50A, CDC6, CDC7, CDCA2, CDCA3, CDCA4, CDCA7, CDCA7L, CDCA8, CDH1, CDH2, CDH3, CDH6, CDH7, CDK1, CDK4, CDK5, CDK5RAP1, CDKN1A, CDKN3, CDS1, CEACAM1, CEACAM5, CEACAM6, CEBPD, CELF2, CENPA, CENPE, CENPF, CENPK, CENPM, CENPN, CENPU, CENPW, CENPX, CEP135, CEP15, CEP55, CEP57, CEP63, CEP83, CFAP157, CFAP298, CFB, CFH, CFI, CFL1, CGN, CHAC1, CHAF1A, CHAF1B, CHD1L, CHD2, CHD7, CHEK1, CHEK2, CHGA, CHLSN, CHMP2A, CHMP4B, CHMP5, CHN2, CHPT1, CHRNA1, CHST9, CIAO2B, CIAPIN1, CIB1, CIMIP2A, CIP2A, CISD1, CKAP2, CKAP2L, CKAP5, CKB, CKS1B, CKS2, CLCN3, CLDN1, CLDN12, CLDN5, CLDN6, CLDN7, CLDND1, CLIC4, CLIC5, CLIP1, CLSPN, CLTB, CLU, CMC2, CMIP, CNBP, CNIH2, CNIH4, CNKSR3, CNN2, CNN3, CNOT10, CNPY2, COBLL1, COG5, COL18A1, COL2A1, COL4A3, COL4A4, COL8A1, COMMD4, COMMD5, COMMD6, COMMD9, COMT, COPB1, COPB2, COPE, COPS2, COPS8, COPZ1, COQ9, CORO1B, COTL1, COX17, COX4I1, COX5A, COX6A1, COX7A2, COX7A2L, COX7B, COX7C, COX8A, CPAP, CPD, CPE, CPEB4, CPM, CPNE1, CRABP1, CRABP2, CREBRF, CRIP2, CRLF1, CRMP1, CRYBG3, CRYZ, CSDE1, CSE1L, CSF3R, CSGALNACT1, CSNK1E, CSRNP1, CSRP2, CST3, CSTB, CSTPP1, CTNNAL1, CTNNB1, CTNND1, CTPS1, CTPS2, CTSA, CTSC, CTSH, CTTN, CUEDC2, CUL4B, CUTA, CUX1, CXADR, CXCL1, CXCL17, CXCL2, CXCL3, CXCL8, CXCR4, CXXC4, CYB5A, CYB5R3, CYBA, CYBRD1, CYC1, CYCS, CYP4B1, CYRIB, CYSTM1, DAAM1, DAB2, DACH1, DAD1, DAP, DBF4, DBI, DBN1, DBNDD1, DCBLD1, DCK, DCPH1, DCTN2, DCTN3, DCTPP1, DCX, DDC, DDIAS, DDIT3, DDIT4, DDOST, DDX17, DDX21, DDX24, DDX39A, DDX5, DECR1, DEK, DENND10, DENND5A, DEPDC1, DEPDC1B, DEPDC7, DEPP1, DGUOK, DHCR24, DHPS, DHRS7, DIAPH3, DIPK2A, DLC1, DLGAP5, DLL3, DMD, DNA2, DNAJA1, DNAJB1, DNAJC12, DNAJC15, DNAJC9, DNM1L, DNMT1, DNTTIP1, DNTTIP2, DOLK, DPH5, DPP4, DPYD, DPYSL2, DRAM1, DRG2, DSC2, DSN1, DSP, DST, DSTN, DTD1, DTL, DTYMK, DUSP1, DUSP10, DUSP14, DUSP23, DUSP4, DUSP6, DUT, DVL3, DYNC1H1, DYNC1I2, DYNC2I2, DYNLL1, DYNLRB1, DYNLT1, E2F7, E2F8, EBP, ECI1, ECI2, ECT2, EDARADD, EDN1, EDN3, EEF1A1, EEF1E1, EEF1G, EEF2, EFCAB14, EFEMP1, EFHB, EFNA1, EFNB1, EFNB2, EGFR, EGR1, EGR2, EGR4, EHD2, EID1, EIF1B, EIF2AK1, EIF2AK3, EIF2B1, EIF2B2, EIF2B3, EIF2S2, EIF3I, EIF4A1, EIF4E, EIF4EBP1, EIF5, ELAPOR1, ELAVL4, ELF3, ELL2, ELMO2, ELOVL5, EMC10, EME2, EMG1, EML4, EMP2, ENC1, ENDOD1, ENO1, ENOSF1, ENTREP1, EP300, EPAS1, EPHA4, EPRS1, EPS8L2, ERBIN, ERO1A, ERRFI1, ESCO1, ESCO2, ETFA, ETFB, ETHE1, ETS2, ETV1, ETV5, EVA1A, EWSR1, EXOSC10, EXOSC8, EXOSC9, EZH2, EZR, F11R, F3, FABP5, FAHD1, FAM107B, FAM111A, FAM111B, FAM114A1, FAM120A, FAM13A, FAM13B, FAM149B1, FAM174A, FAM177A1, FAM184A, FAM209A, FAM241B, FAM32A, FAM89B, FANCB, FANCD2, FANCI, FANCL, FANCM, FARSA, FARSB, FASN, FASTKD2, FAT1, FBLN1, FBXL15, FBXL20, FBXO5, FBXO7, FBXO9, FBXW7, FDFT1, FDPS, FEN1, FGF13, FGF14, FGG, FGL1, FIBP, FIG4, FILIP1L, FIRRM, FKBP1A, FKBP1B, FKBP1C, FKBP2, FLNB, FLOT1, FLRT3, FMO1, FN1, FNBP1L, FNDC3B, FNIP1, FNIP2, FOLR1, FOS, FOSB, FOSL2, FOXA1, FOXM1, FOXP1, FPGT, FRAS1, FRMD6, FRY, FRYL, FSD1, FSTL5, FTL, FUCA1, FUNDC1, FUNDC2, FUT8, FXYD3, FXYD6, FYCO1, FYN, FZD5, G0S2, G2E3, G3BP1, GABARAP, GABARAPL2, GABRB1, GADD45A, GADD45B, GADD45G, GAPDH, GASK1B, GCA, GCH1, GCSH, GDAP1, GDE1, GDF15, GDI1, GDI2, GET1, GET1-SH3BGR, GFPT1, GFRA1, GFRA3, GGCT, GGH, GHITM, GINM1, GINS2, GK, GLCCI1, GLG1, GMDS, GMFB, GMNN, GNAI1, GNAI2, GNAQ, GNAS, GNB1, GNB2, GNG3, GNG5, GNG8, GNPDA2, GNS, GOLGA3, GOLGA8A, GOLGA8B, GOLGB1, GOT2, GPBAR1, GPC3, GPC4, GPC6, GPCPD1, GPI, GPKOW, GPN1, GPR108, GPRC5A, GPS1, GRP, GSE1, GSN, GSTA1, GSTA2, GSTA3, GSTA4, GSTA5, GSTM3, GSTM4, GSTP1, GTF2A2, GTF2E2, GTF2IRD2, GTF2IRD2B, GTF3A, GTSE1, GUF1, GUK1, H2AC18, H2AC19, H2AC25, H2AC6, H2AX, H2AZ1, H2AZ2, H2BC21, H3-3A, H3-3B, H3-5, H4C3, HABP2, HACD3, HADHA, HAGH, HAPLN1, HAT1, HAUS1, HAX1, HDAC2, HDDC2, HEATR5A, HEBP1, HELLS, HELZ, HEPACAM2, HERPUD1, HES1, HES6, HGD, HHEX, HIBADH, HID1, HIF1A, HIGD1A, HIGD2A, HIPK3, HJURP, HLA-A, HMG20B, HMGA1, HMGA2, HMGB1, HMGB2, HMGB3, HMGCR, HMGN1, HMGN2, HMGN3, HMMR, HMOX2, HNRNPA1, HNRNPA1L2, HNRNPA1L3, HNRNPA2B1, HNRNPA3, HNRNPC, HNRNPD, HNRNPF, HNRNPR, HOOK3, HOPX, HPCAL1, HPGD, HPN, HPRT1, HPS3, HS6ST2, HSBP1, HSD11B2, HSD17B10, HSD17B4, HSP90AA1, HSP90AB1, HSPA5, HSPA8, HSPB1, HSPB8, HSPD1, HSPE1, HTATSF1, HTD2, HUWE1, HYCC1, IARS1, ICA1, ICAM1, ICAM4, ID1, ID2, ID3, ID4, IDH1, IDH2, IDH3G, IDS, IER2, IFI30, IFIT5, IFITM1, IFITM2, IFITM3, IFNGR2, IGF2, IGF2BP2, IGF2BP3, IGFBP2, IGFBP5, IGFBP7, IGSF3, IK, IL13RA1, IL1R1, IL6R, IL6ST, ILF2, IMPA1, INA, INS-IGF2, INSM1, IP6K2, IPO5, IQCJ-SCHIP1, IQGAP1, IRF2BP2, IRS1, IRS2, IRX3, ISG15, ITGA2, ITGB1, ITGB3BP, ITGB6, ITM2B, ITM2C, ITPKC, ITPR2, ITPR3, JAK1, JAKMIP2, JAM3, JKAMP, JPT1, JUN, JUND, KANTR, KARS1, KAT6B, KCNH6, KCNIP1, KCTD12, KDELR2, KDELR3, KDM7A, KIAA0408, KIAA1217, KIDINS220, KIF11, KIF14, KIF15, KIF18A, KIF19, KIF1A, KIF20A, KIF20B, KIF22, KIF23, KIF2C, KIF3A, KIF4A, KIF5B, KIF5C, KIFAP3, KLC1, KLF10, KLF3, KLF4, KLF5, KLF6, KLF9, KLHDC10, KLHL23, KLHL24, KLHL5, KLK11, KLK12, KLK13, KMT2C, KNL1, KNSTRN, KNTC1, KPNA2, KPNA3, KPNA4, KREMEN1, KRT18, KRT19, KRT4, KRT7, KRT8, KRT80, KSR2, LACTB2, LAMB3, LAMC2, LAMP2, LAMP3, LAMTOR4, LANCL1, LAPTM4A, LAPTM4B, LARGE1, LARGE2, LARP4B, LARS1, LATS2, LBH, LBR, LCMT1, LCORL, LDHA, LDHB, LDLR, LDOC1, LEO1, LEPR, LEPROTL1, LGALS8, LGMN, LGR4, LHFPL6, LIFR, LIG4, LIMCH1, LIMD2, LIMK2, LIN7A, LIPA, LMO7, LNX2, LPAR2, LPCAT1, LPIN2, LPP, LRIG3, LRP6, LRR1, LRRC40, LRRC42, LRRC49, LRRC59, LRRC75A, LRRCC1, LRRFIP1, LRRIQ1, LRRN3, LSM3, LSM4, LSM5, LSM7, LTAP1, LUC7L3, LYPD6B, LYPLA2, LYST, MACF1, MACROD2, MAD2L1, MAD2L1BP, MAD2L2, MAEA, MAFF, MAGED1, MAGED2, MAL2, MAN1A1, MAOA, MAP1A, MAP1B, MAP1LC3B, MAP1LC3B2, MAP2, MAP3K12, MAP4K4, MAP6, MAPRE2, MARCKS, MARCKSL1, MASTL, MAT2B, MBNL1, MCF2L, MCFD2, MCM10, MCM3, MCM4, MCM5, MCM6, MCM7, MCMDC2, MDH1, MDH2, MDK, MDM2, ME1, MEA1, MEAF6, MECOM, MED13L, MED16, MED27, MED6, MELK, MEMO1, MEST, MET, MFAP2, MFGE8, MFSD12, MFSD2B, MGAT4C, MGME1, MGST1, MGST3, MICAL1, MID1, MIDEAS, MIEN1, MIF, MIMS2, MIS18BP1, MKI67, MKRN1, MLEC, MLLT11, MLPH, MMACHC, MMADHC, MMP11, MND1, MNS1, MOB3B, MON1B, MORC4, MOXD1, MPHOSPH6, MPRIP, MRE11, MRFAP1, MRM2, MRNIP, MRPL14, MRPL22, MRPL28, MRPL3, MRPL37, MRPL38, MRPL39, MRPL41, MRPL42, MRPL43, MRPL45, MRPL50, MRPL51, MRPS11, MRPS18A, MRPS2, MRPS22, MRPS23, MRPS7, MRPS9, MRS2, MSANTD3-TMEFF1, MSH2, MSMO1, MSN, MSRA, MSRB1, MT-ATP6, MT-ATP8, MT-CO1, MT-CO2, MT-CO3, MT-CYB, MT-ND1, MT-ND2, MT-ND3, MT-ND4, MT-ND4L, MT-ND5, MT-ND6, MTCH2, MTERF3, MTHFD1, MTHFD2, MTMR6, MTMR7, MTREX, MTURN, MTUS1, MUC1, MUC4, MXD1, MXRA7, MYBL2, MYG1, MYH10, MYH9, MYL12A, MYL12B, MYL12BP2, MYL6, MYL6B, MYLIP, MYLK, MYO9A, MYRF, MYSM1, MYZAP, NAA25, NACA2, NAE1, NAPA, NAPSA, NARF, NASP, NAT1, NAV1, NAV2, NAXE, NBEA, NBEAL1, NBPF10, NBPF14, NCAPD2, NCAPD3, NCAPG, NCAPH, NCBP1, NCKAP1, NCOA1, NCOA4, NCOA7, NDC1, NDC80, NDNF, NDUFA11, NDUFA13, NDUFA7, NDUFA9, NDUFAB1, NDUFB1, NDUFB10, NDUFB11, NDUFB2, NDUFB4, NDUFB7, NDUFB8, NDUFB9, NDUFS2, NDUFS4, NDUFS5, NDUFS7, NDUFS8, NDUFV2, NECAP1, NEDD4L, NEDD9, NEIL3, NEK2, NEK6, NEK7, NELFCD, NETO2, NEU1, NEUROD1, NEUROG3, NFAT5, NFKBIA, NFYB, NGRN, NHP2, NIBAN1, NID2, NIN, NINJ1, NIPBL, NIPSNAP1, NIPSNAP2, NKAIN2, NKIRAS2, NKX2-1, NLE1, NME2, NME4, NMU, NNT, NOL11, NOL4, NOP56, NOSIP, NPC2, NPDC1, NPIPB2, NPIPB5, NPNT, NPTN, NPTX1, NQO1, NR0B2, NR2F2, NR4A1, NR4A3, NRAP, NRCAM, NRDC, NREP, NRK, NRP1, NSD1, NSD2, NSF, NSMCE4A, NT5C3B, NT5DC2, NTS, NUCKS1, NUDT1, NUDT15, NUDT16L1, NUDT21, NUDT4, NUF2, NUP107, NUP188, NUP35, NUP54, NUSAP1, NUTF2, OAF, OCIAD2, OCLN, ODC1, OFD1, OGA, OIP5, OLA1, OPN3, ORC3, ORC4, ORC6, OS9, OSGIN2, OSTC, OTULINL, P3H2, PA2G4, PABPC1, PABPC4, PAFAH1B1, PAFAH1B3, PAICS, PAIP1, PAIP2, PAK1IP1, PAK3, PALMD, PAM, PANK3, PAPSS2, PARK7, PARM1, PARP1, PARP14, PARP2, PARP6, PARP8, PARP9, PARPBP, PAXBP1, PBK, PCBP4, PCDH11X, PCDH11Y, PCDH9, PCDHA1, PCDHA10, PCDHA11, PCDHA12, PCDHA13, PCDHA2, PCDHA3, PCDHA4, PCDHA5, PCDHA6, PCDHA7, PCDHA8, PCDHA9, PCDHAC1, PCDHAC2, PCGF3, PCGF5, PCK2, PCLAF, PCLO, PCMT1, PCNA, PCOLCE, PCP4, PCSK1, PCSK1N, PCYOX1, PDCD10, PDCD4, PDCD6IP, PDE6D, PDE9A, PDGFD, PDHA1, PDHB, PDIA3, PDIA6, PDLIM1, PDLIM3, PDLIM4, PDP1, PDPN, PDXDC1, PDXK, PDXP, PDZRN3, PEBP1, PEG10, PELI1, PEPD, PER1, PER2, PERP, PFDN5, PFKM, PFN1, PFN2, PGAM1, PGAM4, PGAP1, PGC, PGGHG, PGK1, PGM1, PHACTR3, PHB1, PHC2, PHGDH, PHLDB2, PHPT1, PIK3C2A, PIM3, PIMREG, PIN1, PITPNB, PITRM1, PJA2, PKIA, PKM, PLCB4, PLCL1, PLD3, PLEKHA1, PLEKHA3, PLEKHA5, PLEKHB1, PLK1, PLK2, PLK4, PLOD2, PLPP1, PLPP2, PLS3, PLTP, PMAIP1, PMM2, PNISR, PNRC1, PNRC2, POC1A, POC1B, POLA1, POLD2, POLD3, POLE2, POLE3, POLR1C, POLR2F, POLR2G, POLR2I, POLR2L, POLR3K, POMP, PON2, PORCN, POTEE, POTEF, POTEG, POTEI, POTEJ, PPA1, PPA2, PPHLN1, PPIA, PPIB, PPIH, PPIL3, PPL, PPME1, PPP1CA, PPP1CC, PPP1R14B, PPP1R3C, PPP1R7, PPP2R1A, PPP2R2A, PPP3CA, PPP4C, PPP4R2, PPP6C, PQBP1, PRC1, PRDM10, PRDX1, PRDX2, PRDX3, PRELID1, PRICKLE1, PRIM1, PRKAR1A, PRKAR2A, PRKRA, PRMT1, PRMT5, PRODH, PROM1, PROS1, PROX1, PRR13, PRRC2C, PRSS1, PRSS2, PRSS3, PRUNE1, PRUNE2, PRXL2A, PSAP, PSAT1, PSEN2, PSIP1, PSMA2, PSMA5, PSMA7, PSMB1, PSMB3, PSMB5, PSMB6, PSMB8, PSMC1, PSMC3, PSMC3IP, PSMC5, PSMC6, PSMD13, PSMD2, PSMD4, PSMD7, PSMD8, PSMD9, PSME3, PSMF1, PSPH, PSRC1, PTBP1, PTGES3, PTMA, PTN, PTP4A1, PTPN12, PTPN13, PTPN14, PTPRE, PTRH1, PTTG1, PUDP, PUF60, PUM1, PUS7L, PWWP3B, PXDC1, PYM1, PYURF, QDPR, QPCT, R3HCC1, RAB11A, RAB11FIP1, RAB18, RAB26, RAB2A, RAB30, RAB31, RAB32, RAB34, RAB3B, RAB3GAP2, RAB40B, RAB4A, RABEP1, RABEPK, RACGAP1, RACK1, RAD17, RAD21, RAD23B, RAD51, RAD51AP1, RALGAPA2, RAMP1, RAN, RANBP1, RANBP6, RANGRF, RAP1B, RAPH1, RARS1, RASA4, RASA4B, RASD1, RASEF, RASSF6, RB1CC1, RBBP4, RBBP7, RBFOX2, RBM10, RBM14-RBM4, RBM26, RBM3, RBM39, RBM4, RBM47, RBM4B, RBM5, RBMS1, RBMS3, RBMX, RBP1, RCBTB2, RCN1, REEP1, REEP5, REV3L, REXO2, RFC2, RFC3, RFC4, RFC5, RFX3, RGCC, RGS16, RGS17, RGS2, RGS4, RHBDD2, RHBDF1, RHNO1, RHOB, RHOBTB3, RHOC, RIMKLA, RIMKLB, RMI1, RMI2, RMND5B, RNASE1, RNASE4, RNASEH2A, RNASEH2B, RNASEK, RND3, RNF11, RNF14, RNF145, RNF187, RNF19A, RNF213, RNF34, RNF5, RNF6, ROBO1, ROGDI, ROS1, RP1, RPA2, RPA3, RPAIN, RPF2, RPL12, RPL13A, RPL21, RPL22, RPL23, RPL24, RPL26, RPL28, RPL3, RPL31, RPL34, RPL36A, RPL36A-HNRNPH2, RPL37, RPL37A, RPL38, RPL39, RPL5, RPL6, RPL7L1, RPL8, RPL9, RPLP0, RPLP2, RPP14, RPS11, RPS12, RPS13, RPS15A, RPS2, RPS20, RPS21, RPS23, RPS24, RPS25, RPS27, RPS27A, RPS28, RPS3, RPS4X, RPS6KB2, RPS7, RPS8, RRAGA, RRBP1, RRM1, RRM2, RRP36, RSF1, RTF2, RTKN2, RTL8A, RTL8C, RTN4, RTRAF, RUBCN, RUMY1, RUMY2, RUMY3, RUMY4, RUNX1, RUNX1T1, RUVBL1, RWDD4, S100A10, S100A11, S100A14, S100A16, S100A4, S100A6, S100P, SACK1D, SAE1, SAFB, SAMM50, SAT1, SC5D, SCAMP1, SCAMP2, SCAMP3, SCARB2, SCCPDH, SCD, SCEL, SCG2, SCG3, SCG5, SCGB3A2, SCGN, SCHIP1, SCIN, SCLT1, SCML1, SCN3A, SCNN1A, SDAD1, SDC1, SDC4, SDCBP, SDF2, SDHAF2, SDHB, SDK1, SEC11A, SEC11C, SEC13, SEC16A, SEC23B, SEC24A, SEC24D, SEC31A, SEC61B, SELENBP1, SELENOK, SELENOP, SELENOW, SEMA3A, SEMA3C, SEMA3E, SEPTIN11, SERF1A, SERF1B, SERF2, SERGEF, SERINC1, SERINC2, SERPINA1, SERPINA4, SERPINA5, SERPINE2, SERPINF1, SERPING1, SERPINI1, SESN3, SETD2, SF3B5, SFPQ, SFTA2, SFTPA1, SFTPA2, SFTPB, SFTPC, SGCB, SGCE, SGF29, SGIP1, SGMS1, SGMS2, SGO1, SGO2, SH3BGRL3, SH3BP5, SH3GL3, SH3GLB1, SH3KBP1, SHANK2, SHMT2, SIK1, SINHCAF, SIPA1L2, SIRT2, SIVA1, SKA2, SKA3, SKIC3, SKIC8, SKIL, SKP1, SLAIN1, SLBP, SLC15A2, SLC16A7, SLC18A1, SLC19A1, SLC1A5, SLC22A31, SLC25A1, SLC25A14, SLC25A35, SLC25A4, SLC25A5, SLC25A6, SLC29A1, SLC2A1, SLC2A14, SLC2A3, SLC2A8, SLC34A2, SLC35A2, SLC35B1, SLC35E2B, SLC36A4, SLC38A1, SLC38A3, SLC3A2, SLC40A1, SLC41A2, SLC44A2, SLC4A4, SLC52A2, SLC6A14, SLC7A11, SLCO3A1, SLCO4C1, SLIRP, SLIT2, SLITRK6, SLK, SLPI, SLU7, SMARCB1, SMARCC2, SMC1A, SMC2, SMC3, SMC4, SMDT1, SMG8, SMIM19, SMIM24, SMIM8, SMNDC1, SMOC2, SMS, SMYD3, SNAP25, SNRNP25, SNRNP40, SNRPA1, SNRPB, SNRPD1, SNRPE, SNRPG, SNRPN, SNURF, SNX14, SNX27, SNX32, SNX4, SOCS2, SOCS3, SON, SORBS2, SORL1, SORT1, SOX2, SOX4, SP100, SPAG5, SPARC, SPATS2L, SPC25, SPDL1, SPEF2, SPINK1, SPINK5, SPINT1, SPINT2, SPOCK3, SPRTN, SPRY2, SPTAN1, SPTBN1, SPTLC3, SPTSSA, SPTSSB, SQSTM1, SREBF1, SRI, SRM, SRP14, SRP72, SRPK1, SRPRB, SRSF11, SRSF2, SRSF3, SRSF7, SSNA1, SSR2, SSRP1, SSU72, ST18, ST3GAL5, ST6GAL1, ST6GALNAC1, STAM, STARD10, STARD3NL, STAT3, STC1, STEAP4, STK25, STK38, STMN1, STMP1, STOM, STRIP1, STX16, STX1A, STX7, STXBP1, STXBP4, SUCLG1, SULF1, SUMO2, SUPT16H, SUPT7L, SURF4, SUSD2, SVBP, SWAP70, SYAP1, SYNE1, SYNGR2, SYPL1, SYT11, SYT13, SYT4, TACC2, TACC3, TADA3, TAF9B, TAGLN, TAGLN2, TAGLN3, TANC2, TAOK3, TARS2, TAX1BP1, TAX1BP3, TBC1D19, TBC1D20, TBC1D4, TBC1D7, TBC1D8, TBCB, TBCC, TBCE, TBL1XR1, TBL3, TBPL1, TCF12, TCIM, TCP1, TDRD7, TECR, TENT5C, TERF1, TERF2IP, TESC, TFF1, TFF3, TFPI, TGFB2, TGFBR2, TGIF1, TGIF2-RAB5IF, THOC3, THOC5, THSD8, THYN1, TIGAR, TIMCC, TIMELESS, TIMM10, TIMP3, TIPARP, TIPRL, TJP1, TK1, TLE5, TM4SF1, TM4SF4, TM7SF2, TM9SF1, TMBIM1, TMED5, TMED7, TMED9, TMEFF1, TMEFF2, TMEM106C, TMEM131L, TMEM134, TMEM147, TMEM14A, TMEM163, TMEM167A, TMEM177, TMEM178A, TMEM205, TMEM216, TMEM245, TMEM45B, TMEM47, TMEM50A, TMEM54, TMEM59, TMEM59L, TMEM98, TMF1, TMOD1, TMOD3, TMPO, TMPRSS4, TMSB10, TMSB15A, TMSB4X, TMSB4Y, TNC, TNFRSF12A, TNFRSF19, TNIK, TNNC1, TNRC6A, TNRC6B, TNS1, TOMM34, TOMM5, TOP2A, TOR1AIP2, TOX, TOX3, TP53BP1, TP53INP2, TPD52, TPD52L1, TPGS1, TPGS2, TPH1, TPI1, TPM3, TPPP3, TPT1, TPTEP2-CSNK1E, TPX2, TRA2A, TRAF3IP2, TRAM1, TRAPPC4, TRIB1, TRIB3, TRIM2, TRIM21, TRIM24, TRIM36, TRIM59, TRIP13, TRIP4, TRMT1L, TRMT5, TROAP, TRPC6, TSC22D1, TSC22D2, TSG101, TSN, TSPAN1, TSPAN13, TSPAN5, TSPAN7, TTC3, TTC4, TTK, TTLL7, TTN, TTR, TUBA1A, TUBA1B, TUBA1C, TUBA4A, TUBA4B, TUBB, TUBB2A, TUBB2B, TUBB3, TUBB4A, TUBB4B, TUBD1, TUBG1, TUBG2, TXNDC12, TXNDC17, TXNDC5, TXNDC9, TXNIP, TXNL4A, TXNRD1, TYMS, UACA, UBA2, UBA3, UBAP1, UBE2B, UBE2C, UBE2F, UBE2H, UBE2L6, UBE2N, UBE2QL1, UBE2S, UBE2T, UBL7, UBR5, UBXN1, UCHL1, UCHL5, UCP2, UFC1, UFL1, UNC13B, UNC13C, UQCRC1, UQCRC2, UQCRFS1, UQCRQ, USB1, USP1, USP11, USP15, USP18, USP3, USP33, USP53, USP6NL, USP9X, UTP11, VAMP2, VAMP3, VAT1, VBP1, VCL, VDAC2, VDAC3, VEGFA, VEPH1, VGLL1, VIL1, VIM, VKORC1, VMA12, VPS13A, VPS29, VPS37A, VPS72, VRK1, VSIG1, VTA1, VTN, VWA5A, WARS1, WASF1, WBP2, WDHD1, WDR12, WDR18, WDR45, WDR6, WDR77, WFDC2, WIF1, WNK1, WRAP73, WSB1, WSB2, WWC2, WWC3, WWOX, WWTR1, XBP1, XPNPEP3, XPOT, XRCC5, XRCC6, YAP1, YBX3, YIPF3, YPEL3, YTHDC1, YWHAH, YWHAZ, YY1, ZBTB18, ZBTB43, ZBTB44, ZCCHC17, ZCRB1, ZDHHC21, ZDHHC4, ZDHHC9, ZFAND5, ZFAND6, ZFP36, ZFP36L2, ZHX1-C8orf76, ZKSCAN1, ZMAT1, ZMAT4, ZMYND8, ZNF106, ZNF195, ZNF24, ZNF287, ZNF552, ZNF622, ZNF638, ZNF655, ZNF658, ZNF706, ZNF711, ZWILCH, ZWINT, ZXDB
